Paper: PMC5220150
Gene lists read by software from the paper's tables and supplementary files (Rummagene). Names were converted to human gene symbols, whatever the organism studied; row order is not kept.

Column: bjc2016386a.nxml--Unnamed_0
Genes (7): CXCL12 HGF IL10 IL18 MIF SPP1 VEGFA
